Paper: PMC12015596
Source: Rummagene, which extracts columns of genes from supplementary tables. Genes are given as human symbols even where the study used another organism, and not in the table's order.

Column: 41598_2025_Article_96410.nxml-Table_3-Unnamed_0; 41598_2025_Article_96410.nxml-Table_5-Binding_Affinity_kcal_mol
Genes (8): F3 F2 F10 F8 F7 ATP5PF F9 F5
